Gene lists read by software from the paper's tables and supplementary files (Rummagene). Names were converted to human gene symbols, whatever the organism studied; row order is not kept.

Genes (19): PRDX1 RPL3 PEPD FMO1 SERPINA3 KCNJ1 SLC5A2 AQP2 SLC34A1 RPS18 SSR2 RPL11 RPL13 SLC12A1 CLCNKB RPL6 NACA UMOD SLC12A3
Column: pone.0070568.s016.docx-0-Kidney_Set; pone.0070568.s005.docx-0-DATASET
Caption: Two SPM values and the entropy are used as parameters in the optimization (see **Text S1**)  Additional information around method, data and results.(DOCX)  Click here for additional data file

Genes (19): JUNB SLN CFL1 MYOM1 RPL3L MYOM2 RPL31 TNNC2 ACTN2 HSPB1 UCP3 MYBPC2 COX7C RPL41 CTNNB1 SURF1 EEF1D FBP2 MYL1
Column: pone.0070568.s016.docx-0-Muscle_Set
Caption: Two SPM values and the entropy are used as parameters in the optimization (see **Text S1**)  Additional information around method, data and results.(DOCX)  Click here for additional data file

Genes (20): CLDN18 MARCO RPL23 CD63 WARS1 FLNA ARG2 LAMP3 PGC SEMG1 NPY FCN3 HLA-E RPL19 RPL17 UBA52 DUSP1 RPL35A EEF2 HOXB13
Column: pone.0070568.s016.docx-0-Lung_Prostate_Set
Caption: Two SPM values and the entropy are used as parameters in the optimization (see **Text S1**)  Additional information around method, data and results.(DOCX)  Click here for additional data file

Genes (15): RPS7 COMT RPS26 RPL29 CRP TDO2 RPL38 CYP2C9 KLKB1 CYP3A7 MBL2 H3-3B C8G BAAT RPL8
Column: pone.0070568.s016.docx-0-Liver
Caption: Two SPM values and the entropy are used as parameters in the optimization (see **Text S1**)  Additional information around method, data and results.(DOCX)  Click here for additional data file

Genes (31): PCSK1 CYP3A4 OTC CKMT2 CCL25 RAB3B MYL2 GABRD FCN3 ATP4A KHK GFAP FBXO40 MSMB PDE6G CLDN18 LIPF SULT2A1 GLYAT MYH7 CHD5 MYOM2 SYNPO2L HAO2 BPIFA1 PMP2 MLANA HSD3B1 SIX3 CGA IGFBP1
Column: pone.0070568.s010.docx-0-
Caption: 31 2-selected genes with strong and medium-high support with full coverage were also analyzed (**Table S8**)  Comparison of 2-Selective Genes.(DOCX)  Click here for additional data file

Genes (13): IYD LIPF CRP TG TPO TNNT2 TSHR KLK3 SLC26A4 SLC5A2 PNLIP ATP4A SCN5A
Column: pone.0070568.s014.docx-0-TARGET_GENES; pone.0070568.s015.docx-0-Unnamed_0; pone.0070568.s013.docx-0-TARGET_GENES
Caption: other identified tissues. Empty white means: ubiquitously expressed or no data (see Table S11, **S12**)  Comparision of the predicted results of the 13 drug target genes with TiGER, PaGenBase and HPA (GeAZr data excluded).(DOCX)  Click here for additional data file

Genes (60): F2 ACRV1 KLKB1 SLC12A3 MBL2 CAMK1G CYP2C9 CYP1A2 PIWIL1 SLC22A1 MYBPC3 PSG7 PROC CST5 APOH HPR HGFAC F12 CYP2C8 GCKR C9 MAT1A NR1I3 F9 SHCBP1L HPX RUVBL2 HABP2 C2 HAO1 CYP19A1 C8A INHBE MAGEA8 GC TBPL1 CYP2A6 ANG ITIH3 CPN2 FGA CD1B LDHC C8G CYP2E1 ITIH1 F7 HAMP CYP2A7 PON1 LPA FGB APOBEC2 FGG ITIH2 KL CYLC2 GSTA4 MASP2 C8B
Column: pone.0070568.s009.docx-0-PREDICTED
Caption: Empty white means: ubiquitously expressed, no tissue with strong support or no data (see **Table S7**)  Comparison of Specific Genes.(DOCX)  Click here for additional data file

Genes (60): CYP1A2 CYP2C9 APOH FGB C8A MAT1A F2 CD1A ITIH2 LDHAL6B PON1 F9 FGG INHBE CYP2A6 HAMP MBL2 C8B PHF7 ITIH1 C2 ANG IZUMO4 SLC10A1 CYP2E1 CST4 HGFAC TBL2 GSTA4 HABP2 GCKR KL CYP2C8 RPL39L SLC26A4 CPN2 F7 SLC12A3 FGA ACTL7A MYBPC3 PSG6 C9 HPX ITIH3 LPA C8G MASP2 HAO1 NR1I3 GC CAMK1G LGALS14 F12 SFTPD KLKB1 CYP2A7 CSNK2A2 ADAM12 HPR
Column: pone.0070568.s009.docx-0-TIGER
Caption: Empty white means: ubiquitously expressed, no tissue with strong support or no data (see **Table S7**)  Comparison of Specific Genes.(DOCX)  Click here for additional data file

Genes (29): SFTPB CFL1 USP13 LIPC VIM YWHAQ E2F4 TTR TPMT XPOT HABP2 PAX8 CPN2 CA3 RPL41 SAA4 FXYD2 PSD SELENOW ACP3 KLK2 ASGR1 PSMB5 KLK3 ITIH2 DPEP1 APOC3 UQCRH SFTPC
Column: pone.0070568.s004.docx-0-Data
Caption: also from HuGEindex.org. The five training/test gene sets are available in the supplementary materials (**Table S2**)  Predicted tissues on mixed training genes.(DOCX)  Click here for additional data file

Paper: PMC3741196
